Paper: PMC8130821 (part 2 of 3)
Gene lists read by software from the paper's tables and supplementary files (Rummagene). Names were converted to human gene symbols, whatever the organism studied; row order is not kept.

Column: NIHMS1656683-supplement-2.xlsx-SupTb7-Supplementary_table_7_The_discovery_PWAS_of_AD_integrating_the_ROS_MAP_proteomes_with_the_Jansen_AD_GWAS_adjusting_for_ApoE_e4
Caption: results (N=455,258)1 with 376 human brain proteomes profiled from the dorsolateral prefrontal cortex (dPFC; **Supplementary Table 1a**)
Genes (1446): AACS, AADAT, AAGAB, AAK1, AAMDC, AARS2, ABCA5, ABCB6, ABCB8, ABCB9, ABCC4, ABCC8, ABCG1, ABCG2, ABHD10, ABHD11, ABHD12, ABHD6, ACAA1, ACAA2, ACACA, ACAD8, ACADM, ACADS, ACADSB, ACAP2, ACAT2, ACE, ACO1, ACOT1, ACOT11, ACOT2, ACOT7, ACOT8, ACOX3, ACP1, ACP6, ACSF2, ACSF3, ACSS1, ACSS3, ACTR1B, ACY3, ACYP1, ADA, ADAP1, ADCK1, ADCY3, ADCY9, ADD1, ADD3, ADH5, ADHFE1, ADI1, ADK, ADO, ADPGK, ADPRHL1, ADSL, AFG1L, AGL, AIFM3, AK3, AK4, AK5, AKR1A1, AKR1C1, AKR1C3, AKR7A2, AKR7A3, ALAD, ALCAM, ALDH16A1, ALDH18A1, ALDH1A3, ALDH1B1, ALDH2, ALDH4A1, ALDH5A1, ALDH7A1, ALDH9A1, ALG1, ALG11, ALG8, ALKBH4, ALKBH7, ALPL, AMACR, AMPD3, AMPH, AMZ2, ANGEL1, ANKMY2, ANKRD16, ANKRD27, ANO5, ANO6, ANPEP, ANXA11, ANXA3, ANXA5, ANXA6, AOC2, AP3D1, AP5M1, APIP, APMAP, APOL2, APPL2, APRT, ARB2A, ARHGAP12, ARHGAP21, ARHGAP25, ARHGAP32, ARHGAP44, ARHGEF10, ARHGEF25, ARHGEF37, ARK2N, ARL2BP, ARL3, ARL6IP5, ARMC10, ARMC6, ARNT2, ARSA, ARSB, ART3, AS3MT, ASAH1, ASAP2, ASL, ASPH, ASPHD1, ASRGL1, ASS1, ATE1, ATG4B, ATG7, ATIC, ATL3, ATP13A1, ATP13A2, ATP1B3, ATP23, ATP5PO, AUH, AVEN, B3GAT3, B3GLCT, B4GALNT1, BAIAP3, BBOX1, BCAN, BCAT1, BCKDHA, BCL2L13, BCS1L, BDH1, BDH2, BHMT, BID, BKGD, BLTP3A, BLTP3B, BLVRA, BLVRB, BNIP1, BOLA1, BORCS5, BORCS7, BPHL, C15orf40, C1QBP, C2CD2, C2CD2L, C2orf69, C2orf76, C3orf18, C5, CA4, CAB39L, CACNA2D2, CACNA2D3, CACNB3, CALCOCO1, CALU, CAMK2G, CAMKK1, CAMKK2, CAMLG, CAND2, CANX, CAPG, CAPN2, CARHSP1, CARM1, CARMIL1, CARS2, CASP9, CAST, CAT, CBR1, CBR3, CBR4, CCDC127, CCDC25, CCDC90B, CCDC91, CCDC92, CCDC93, CCM2, CCS, CD200, CD274, CD38, CD53, CD82, CDA, CDC16, CDC42BPA, CDC42BPB, CDH13, CDH6, CDK18, CDS2, CENPV, CEP41, CERS1, CERS4, CES1, CFHR1, CHCHD6, CHGB, CHI3L1, CHKB, CHL1, CHMP1A, CHMP4A, CHN1, CHORDC1, CHRM3, CIAPIN1, CISD1, CISD2, CISD3, CKAP4, CLGN, CLIP2, CLN5, CLYBL, CMC2, CMPK1, CNNM2, CNPY2, CNPY4, CNTN5, CNTNAP3, COA1, COA6, COA7, COG6, COG7, COL25A1, COLGALT2, COMT, COMTD1, COQ10A, COQ3, COQ5, COQ6, COQ7, COQ9, CORO1C, CORO2A, CORO7, COX11, COX15, COX20, COX7A2L, CPLX1, CPNE1, CPNE3, CPNE4, CPNE8, CPOX, CPPED1, CPS1, CPT1A, CPT2, CPVL, CRAT, CRELD2, CRK, CRPPA, CRTAC1, CRYBG3, CRYL1, CRYZ, CS, CSAD, CSDC2, CSE1L, CSPG4, CSRP2, CSTB, CTBS, CTNND1, CTPS1, CTSB, CTSD, CTSH, CTSZ, CTU2, CUL5, CWF19L1, CYB561, CYB5R3, CYBRD1, CYFIP1, CYP4F11, CYP4X1, CYP7B1, CYSTM1, CZIB, D2HGDH, DAAM1, DAGLB, DARS2, DBNL, DBR1, DBT, DCAF6, DCAKD, DCC, DCK, DCPH1, DCPS, DCUN1D2, DCXR, DDAH1, DDT, DDTL, DDX18, DDX51, DECR1, DECR2, DENND2B, DENND4C, DEPDC5, DEPTOR, DGKA, DGKG, DGKQ, DGLUCY, DGUOK, DHCR7, DHODH, DHRS1, DHRS11, DHRS4, DHRS4L2, DHRS7, DHRS7B, DHTKD1, DHX38, DIAPH1, DIP2B, DIS3L2, DISP2, DLD, DLG1, DLGAP2, DMAC2L, DNAJA4, DNAJB1, DNAJC10, DNAJC11, DNLZ, DNM1, DNM3, DOC2A, DPCD, DPP10, DPP3, DPP6, DPP7, DPYSL4, DPYSL5, DTYMK, DUS2, DUSP19, DUSP23, DUSP3, EARS2, ECH1, ECHS1, ECI1, ECI2, ECM1, EEF1AKMT1, EEFSEC, EFEMP1, EFHD2, EFNA3, EFR3A, EGFR, EHD4, EIF2AK4, EIF2B3, EIF4E3, ELAPOR1, ELFN1, ELP1, ELP2, EMB, EMC1, EML1, EML2, EML4, EML6, ENDOG, ENO1, ENO3, ENPP4, EOGT, EPB41L2, EPDR1, EPHB2, EPHX1, EPHX2, EPM2A, EPS8L2, ERAP1, ERICH5, ERLIN1, ERO1A, ESD, ESYT2, ETFA, ETFB, ETFDH, ETFRF1, ETHE1, ETNPPL, EVI5L, EXOC6, EXOC6B, EXOG, FAAH, FABP1, FABP3, FAH, FAHD2B, FAIM2, FAM114A2, FAM120B, FAM131B, FAM162B, FAM171A1, FAM177A1, FAM185A, FAM221A, FARP1, FARP2, FARS2, FARSB, FAS, FASTKD4, FASTKD5, FBLN7, FBP1, FCGBP, FDPS, FDX2, FDXR, FECH, FGGY, FHIP2B, FKBP1A, FKBP2, FLAD1, FLNC, FLOT2, FN3K, FN3KRP, FNBP1, FOLH1, FOXRED1, FPGT, FSCN1, FSD1, FSD1L, FUCA1, FUCA2, FUT8, FXN, GAA, GABRB2, GAK, GALC, GALM, GALT, GAMT, GAN, GANAB, GART, GATD1, GATD3, GBA2, GC, GCA, GCAT, GCDH, GCLM, GCSH, GDE1, GDI2, GDPD1, GDPGP1, GFER, GFM1, GFM2, GFRA1, GFUS, GGA3, GGCT, GGH, GGPS1, GIMAP4, GIMAP8, GIPC1, GLB1, GLO1, GLRX, GLRX3, GLRX5, GMFB, GMPPB, GMPR, GMPS, GNA12, GNA13, GNAQ, GNB1L, GNG8, GNPDA1, GNPTG, GOLGA3, GOPC, GOSR2, GOT2, GPC5, GPD1L, GPNMB, GPR180, GPR37L1, GPRIN3, GPSM1, GPT, GPX1, GPX4, GRHPR, GRID1, GRK5, GRWD1, GSDME, GSKIP, GSS, GSTM1, GSTM2, GSTM3, GSTM4, GSTM5, GSTO1, GSTP1, GSTT1, GSTT2, GSTT2B, GSTZ1, GTF3C3, GTPBP10, GUCY1A1, GUF1, GUK1, GYPC, H1-0, H6PD, HAAO, HACL1, HACL2, HADH, HAGH, HARS2, HBG2, HBS1L, HDDC2, HDGF, HDHD2, HDHD3, HDHD5, HEBP1, HEMK2, HEXB, HEXD, HGH1, HHATL, HIBADH, HIBCH, HINT1, HINT2, HINT3, HIP1R, HLCS, HMBS, HMGCL, HMGCLL1, HNMT, HPCAL4, HSD17B11, HSD17B12, HSD17B4, HSDL2, HTATIP2, HTR1A, HTT, HYI, IAH1, IBA57, ICA1L, IDH1, IDH2, IDH3A, IDUA, IFI16, IFIT2, IFIT5, IFT122, IFT27, IGLON5, IMMT, IMPA1, IMPACT, INPP1, INPP4A, INPP5E, IQCB1, IQGAP1, IRAG1, IRAG2, ISLR2, ISOC1, IST1, ITGA1, ITGA6, ITGAM, ITPA, ITPR1, IVD, JAM2, JMJD7, KATNAL1, KCNJ9, KCTD10, KCTD21, KCTD5, KGD4, KHK, KIAA0930, KIAA1217, KIAA1549, KIF21B, KIFBP, KRR1, KYAT1, KYAT3, L2HGDH, L3HYPDH, LACTB, LACTB2, LANCL1, LARS1, LARS2, LCLAT1, LCMT1, LDAH, LETMD1, LGALS3, LGALS8, LHFPL2, LHPP, LIAS, LIG3, LIME1, LIMK1, LIN7A, LIPT2, LLGL1, LMAN1, LMAN2, LMBRD1, LMCD1, LMO7, LMOD1, LMTK1, LNPEP, LNPK, LONP1, LPCAT2, LRP1B, LRP4, LRPAP1, LRPPRC, LRRC20, LRRC40, LRRC57, LRRC8A, LRRC8B, LRRFIP1, LRRK2, LSP1, LSS, LTA4H, LUZP1, LXN, LY6H, LYPLAL1, LYRM2, LYRM4, LYRM9, LYSMD2, LZTFL1, MADD, MAN2B2, MAN2C1, MANF, MAP1S, MAP6, MBLAC1, MBLAC2, MBOAT7, MCAT, MCCC1, MCEE, MCTP1, MDP1, ME1, ME2, ME3, MEAK7, MECR, MELTF, MESD, METTL26, MFF, MGARP, MGMT, MGST1, MICAL1, MICAL3, MIF, MIMS2, MIPEP, MISO1, MIX23, MKRN1, MKRN2, MLEC, MLF1, MLYCD, MMAA, MMAB, MMS19, MMUT, MOCS2, MOCS3, MOXD1, MPI, MPZ, MRAS, MRE11, MRGPRF, MRI1, MRM3, MRPL1, MRPL10, MRPL39, MRPL45, MRPL9, MRPS27, MRS2, MTAP, MTERF4, MTHFD1, MTHFD1L, MTHFR, MTHFS, MTIF2, MTIF3, MTNAP1, MTPAP, MTRF1L, MTRR, MVD, MX1, MXRA7, MYCBP, MYH14, MYO6, MYOM2, MYORG, NAAA, NADK2, NAE1, NAGK, NANS, NAP1L4, NAPA, NAPB, NAPRT, NARS2, NASP, NAXD, NAXE, NCOA7, NDUFA6, NDUFAF1, NDUFAF2, NDUFAF5, NDUFAF8, NDUFB9, NDUFS1, NDUFS6, NECAB2, NEK1, NEK4, NENF, NFU1, NFXL1, NHERF2, NHLRC2, NID2, NIF3L1, NIPSNAP2, NIPSNAP3A, NIPSNAP3B, NIT1, NIT2, NKIRAS1, NLRX1, NME1, NME1-NME2, NME7, NMNAT2, NMNAT3, NMRAL1, NOPCHAP1, NOS1, NOSTRIN, NPLOC4, NPM2, NQO1, NQO2, NRBF2, NRIP2, NRP1, NSF, NT5C, NT5C1A, NT5C2, NT5C3A, NT5C3B, NT5DC3, NT5E, NTM, NTPCR, NUAK1, NUB1, NUBPL, NUCB2, NUDCD1, NUDCD2, NUDCD3, NUDT14, NUDT16, NUDT18, NUDT19, NUDT2, NUDT6, NUDT8, NUP210, ODR4, OLA1, OLFM2, OPALIN, ORAI2, ORC4, OSBP2, OSBPL11, OSBPL8, OSCP1, OSTM1, OXLD1, OXNAD1, OXSR1, P2RX7, PAAF1, PACS1, PACSIN2, PACSIN3, PAFAH1B2, PAG1, PALD1, PALM2AKAP2, PANK2, PANK4, PANX1, PAPLN, PARL, PARS2, PAWR, PBLD, PCDH9, PCK2, PCMT1, PCP4L1, PCYOX1, PCYOX1L, PCYT1A, PDE1A, PDE1B, PDE2A, PDE4C, PDF, PDIA3, PDIA4, PDK1, PDK2, PDLIM2, PDLIM4, PDLIM5, PDPR, PDXDC1, PENK, PEPD, PEX6, PEX7, PFAS, PFKFB3, PFKL, PFKM, PGAM2, PGAM5, PGD, PGM1, PGM2, PGM3, PGP, PGS1, PHGDH, PHYHD1, PI16, PICK1, PIK3CD, PIK3R4, PIP4K2A, PIP5KL1, PISD, PITPNC1, PITRM1, PLA2G4C, PLCD1, PLCD3, PLCG1, PLCL1, PLD1, PLD2, PLEKHA1, PLEKHA2, PLEKHA6, PLEKHO2, PLGRKT, PLIN3, PLIN4, PLSCR1, PLSCR4, PLXNA2, PLXND1, PML, PMM2, PMPCB, PNKD, PNMA8B, PNP, PNPLA7, PNPO, POGLUT1, POLDIP2, POMGNT2, PON1, PON2, PON3, POR, PPA1, PPA2, PPAT, PPCDC, PPID, PPIH, PPIL1, PPIL3, PPM1F, PPOX, PPP1R14C, PPP2R5B, PPP2R5C, PPP3CC, PPTC7, PRDX1, PREP, PREX1, PRICKLE1, PRKCA, PRKCB, PRKCD, PRKG1, PRKN, PRODH, PRPF38B, PRR7, PRTFDC1, PSAT1, PSEN1, PSMA8, PSMB3, PSMB4, PSMD5, PSMD9, PSMF1, PTER, PTGFRN, PTGR1, PTGR2, PTGR3, PTPA, PTPMT1, PTPN11, PTPN18, PVR, PYCR3, PYGB, PYGM, PYROXD1, QNG1, QPCT, QPRT, QRSL1, QTMAN, QTRT2, RAB23, RAB24, RAB27B, RAB29, RAB37, RAB3B, RAB3C, RAB3D, RAB5C, RABEP1, RABEPK, RAD23B, RALGPS1, RANBP6, RAPGEF3, RASA1, RASA2, RASA4B, RASAL1, RASGRF1, RBBP9, RBP1, RCHY1, RCN1, RCSD1, RDH11, RDH13, RECQL, REEP6, RELCH, REPS1, RETREG2, RETSAT, REXO2, RFK, RFT1, RGS6, RHOT2, RHPN2, RIC8A, RIDA, RIGI, RIMOC1, RIMS3, RINT1, RIOX2, RIPK2, RLBP1, RMDN1, RMDN3, RMND1, RNF141, RNH1, RNPEP, RPA1, RPA2, RPAP1, RPE, RPL13, RRM1, RRM2B, RSU1, RTF2, RTN4, RUFY1, RUVBL1, RWDD1, S100A1, S100A13, S100B, SAMD4A, SAMHD1, SAMM50, SARDH, SARM1, SAT2, SCCPDH, SCFD1, SCLY, SCO2, SCRG1, SCRN1, SCRN2, SCRN3, SDF4, SDHA, SDHAF4, SDR39U1, SDSL, SEC14L2, SEC23A, SEC23B, SEC23IP, SEC24C, SELENBP1, SEMA4D, SENP8, SERAC1, SERGEF, SERPINB1, SERPINB9, SERPINF1, SESTD1, SFXN3, SFXN4, SFXN5, SGTB, SH3BGRL2, SH3BGRL3, SH3GL1, SH3GL2, SH3PXD2B, SHC4, SHD, SHMT1, SHPK, SIDT1, SIRAL1, SIRPA, SIRT3, SIRT5, SLC10A4, SLC14A1, SLC15A2, SLC16A1, SLC16A7, SLC17A6, SLC1A4, SLC20A2, SLC22A23, SLC24A4, SLC25A11, SLC25A12, SLC25A13, SLC25A15, SLC25A19, SLC25A22, SLC25A24, SLC25A29, SLC25A32, SLC2A11, SLC2A5, SLC2A8, SLC30A9, SLC33A1, SLC39A12, SLC41A3, SLC44A2, SLC5A6, SLC6A17, SLC6A7, SLC7A11, SLC7A6OS, SLC7A8, SLCO1C1, SLK, SMIM12, SNAP47, SNCG, SNPH, SNX1, SNX15, SNX16, SNX19, SNX32, SNX5, SOD2, SOD3, SORBS3, SORD, SPAG7, SPATA20, SPR, SPRED1, SPRYD4, SQOR, SRPRA, SRR, SRSF2, SRSF9, SRXN1, SSBP1, SSTR2, STAC2, STAM2, STARD5, STAT6, STAU1, STEAP2, STK39, STMN4, STOM, STON2, STRN, STX17, STX4, STX6, STXBP5L, STXBP6, SUCLG1, SUCLG2, SUGP1, SULT1A1, SULT1A2, SUMF2, SURF1, SUSD2, SUSD5, SV2C, SVIP, SWAP70, SYN3, SYNE1, SYNJ2, SYNM, SYTL2, TAGLN3, TAMM41, TANGO2, TAOK3, TAPT1, TARS3, TATDN1, TATDN3, TBC1D1, TBC1D13, TBC1D17, TBC1D4, TBC1D9B, TBCA, TBCC, TBCD, TBCE, TDRD7, TDRKH, TECPR1, TECPR2, TESC, TESK1, TEX264, TFAM, TFB1M, TFG, TGFBRAP1, TGOLN2, THBS4, THEM4, THEMIS, THG1L, THNSL2, THOP1, THRAP3, THSD7A, THTPA, THUMPD1, THUMPD3, TIGAR, TIMCC, TIMM21, TIMM44, TIMM9, TIMMDC1, TIPRL, TJAP1, TK2, TKT, TM7SF2, TMA16, TMCC2, TMED5, TMED8, TMEM106B, TMEM119, TMEM120A, TMEM143, TMEM160, TMEM163, TMEM175, TMEM177, TMEM223, TMEM231, TMEM245, TMEM25, TMEM33, TMEM43, TMEM51, TMEM70, TMTC4, TNFAIP2, TOM1L2, TOP3B, TP53I3, TPBG, TPD52, TPD52L1, TPMT, TPP1, TPP2, TPPP3, TPRG1L, TRAF3, TRAP1, TRAPPC5, TREX1, TRIM25, TRIM4, TRIM47, TRIM65, TRMT11, TRMT61B, TRNT1, TRPM2, TRPM4, TRPT1, TRPV2, TSFM, TSLIG3C, TSPAN15, TSPAN2, TST, TSTD1, TTC19, TTC38, TTC5, TTLL12, TTYH3, TUBA4A, TUBA8, TXN, TXNDC17, TXNDC5, TXNL4A, TXNRD1, TXNRD2, TYK2, TYW5, UAP1L1, UBA2, UBE3B, UBQLN4, UCHL3, UFL1, ULK3, UMPS, UNC13C, UNC45A, UPF3A, UQCC6, UQCR10, UROS, USP47, USP8, VAPB, VASN, VAT1L, VAV3, VIPAS39, VPS13A, VPS13C, VPS35L, VPS36, VPS4A, VSTM2A, VWA5A, VWA8, WARS1, WARS2, WASHC2C, WBP2, WDFY1, WDR41, WDSUB1, WIPF1, WIPF3, WIPI1, WIPI2, WWOX, XRCC1, YARS2, YEATS4, YES1, YOD1, ZC2HC1A, ZC3HAV1, ZDHHC20, ZMPSTE24

Column: NIHMS1656683-supplement-2.xlsx-SupTb8-Supplementary_table_8_Colocalization_analysis_for_the_significant_genes_from_the_discovery_AD_PWAS_adjusting_for_APOE_E4_using_COLOC
Caption: results (N=455,258)1 with 376 human brain proteomes profiled from the dorsolateral prefrontal cortex (dPFC; **Supplementary Table 1a**)
Genes (19): ACE, ACOT8, CARHSP1, CTSH, DOC2A, EPHX2, ICA1L, ISLR2, LACTB, PITPNC1, PLEKHA1, PVR, RIGI, RTF2, SNX32, STX4, STX6, TBC1D1, TRIM65

Column: NIHMS1656683-supplement-2.xlsx-SupTb10-Supplementary_table_10_PWAS_of_AD_integrating_the_ROS_MAP_proteomes_with_the_Kunkle_et_al_AD_GWAS; NIHMS1656683-supplement-2.xlsx-SupTb11-Supplementary_table_11_Results_of_the_PWAS_of_ALS_integrating_the_ALS_GWAS_with_ROS_MAP_human_brain_proteomic_and_genetic_data_using_FUSION
Caption: results (N=455,258)1 with 376 human brain proteomes profiled from the dorsolateral prefrontal cortex (dPFC; **Supplementary Table 1a**)
Genes (1451): AACS, AADAT, AAGAB, AAK1, AAMDC, AARS2, ABCA5, ABCB8, ABCB9, ABCC4, ABCC8, ABCG1, ABCG2, ABHD10, ABHD11, ABHD12, ABHD6, ACAA1, ACAA2, ACACA, ACAD8, ACADM, ACADS, ACADSB, ACAP2, ACAT2, ACE, ACO1, ACOT1, ACOT11, ACOT2, ACOT7, ACOT8, ACOX3, ACP1, ACP6, ACSF2, ACSF3, ACSS1, ACSS3, ACTN1, ACTR1B, ACY3, ACYP1, ADA, ADAP1, ADCK1, ADCY3, ADCY9, ADD1, ADD3, ADH5, ADHFE1, ADI1, ADK, ADO, ADPGK, ADPRHL1, ADSL, AFG1L, AGL, AIFM3, AK3, AK4, AK5, AKR1A1, AKR1C1, AKR1C3, AKR7A2, AKR7A3, ALAD, ALCAM, ALDH16A1, ALDH18A1, ALDH1A3, ALDH1B1, ALDH2, ALDH4A1, ALDH5A1, ALDH7A1, ALDH9A1, ALG1, ALG8, ALKBH4, ALKBH7, ALPL, AMACR, AMPD3, AMPH, AMZ2, ANGEL1, ANKMY2, ANKRD16, ANKRD27, ANO5, ANO6, ANPEP, ANXA11, ANXA3, ANXA5, ANXA6, AOC2, AP3D1, AP5M1, APIP, APMAP, APOL2, APPL1, APPL2, APRT, ARB2A, ARHGAP12, ARHGAP21, ARHGAP25, ARHGAP32, ARHGAP44, ARHGEF10, ARHGEF25, ARHGEF37, ARK2N, ARL2BP, ARL3, ARL6IP5, ARMC10, ARMC6, ARNT2, ARSA, ARSB, ART3, AS3MT, ASAH1, ASAP2, ASL, ASPH, ASPHD1, ASRGL1, ASS1, ATE1, ATG4B, ATG7, ATG9A, ATIC, ATL3, ATP13A1, ATP13A2, ATP1B3, ATP23, ATP5PO, AUH, AVEN, B3GAT3, B3GLCT, B4GALNT1, BAIAP3, BBOX1, BCAN, BCAT1, BCKDHA, BCL2L13, BCS1L, BDH1, BDH2, BHMT, BID, BKGD, BLTP3A, BLTP3B, BLVRA, BLVRB, BNIP1, BOLA1, BORCS5, BORCS7, BPHL, C15orf40, C1QBP, C2CD2, C2CD2L, C2orf69, C2orf76, C3orf18, C5, CA4, CAB39L, CACNA2D2, CACNA2D3, CACNB3, CALCOCO1, CALU, CAMK2G, CAMKK1, CAMKK2, CAMLG, CAND2, CANX, CAPG, CAPN2, CARD9, CARHSP1, CARM1, CARMIL1, CARS2, CASP9, CAST, CAT, CBR1, CBR3, CBR4, CCDC127, CCDC25, CCDC90B, CCDC91, CCDC92, CCDC93, CCM2, CCS, CD200, CD274, CD38, CD53, CD82, CDA, CDC16, CDC42BPA, CDC42BPB, CDH13, CDH6, CDK18, CDS2, CENPV, CEP41, CERS1, CERS4, CES1, CFHR1, CGREF1, CHCHD6, CHGB, CHI3L1, CHL1, CHMP1A, CHMP4A, CHN1, CHORDC1, CIAPIN1, CISD1, CISD2, CISD3, CKAP4, CLGN, CLIP2, CLN5, CLYBL, CMC2, CMPK1, CNNM2, CNPY2, CNPY4, CNTN5, CNTNAP3, COA1, COA6, COA7, COG6, COG7, COL25A1, COLGALT2, COMT, COMTD1, COQ10A, COQ3, COQ5, COQ6, COQ7, COQ9, CORO1C, CORO2A, CORO7, COX11, COX15, COX20, COX7A2L, CPLX1, CPNE1, CPNE3, CPNE4, CPNE8, CPOX, CPPED1, CPS1, CPT1A, CPT2, CPVL, CRAT, CRELD2, CRK, CRPPA, CRTAC1, CRYBG3, CRYL1, CRYZ, CS, CSAD, CSDC2, CSE1L, CSPG4, CSRP2, CSTB, CTBS, CTNND1, CTPS1, CTSB, CTSD, CTSH, CTSZ, CTU2, CUL5, CWF19L1, CYB561, CYB5R3, CYBRD1, CYFIP1, CYP4F11, CYP4X1, CYP7B1, CYSTM1, CZIB, D2HGDH, DAAM1, DAGLB, DARS2, DBNL, DBR1, DBT, DCAF6, DCAKD, DCC, DCK, DCPH1, DCPS, DCUN1D2, DCXR, DDAH1, DDT, DDTL, DDX18, DDX51, DECR1, DECR2, DENND2B, DENND4C, DEPDC5, DEPTOR, DGKA, DGKG, DGKQ, DGLUCY, DGUOK, DHCR7, DHODH, DHRS1, DHRS11, DHRS4, DHRS4L2, DHRS7, DHRS7B, DHTKD1, DHX38, DIAPH1, DIP2B, DIS3L2, DISP2, DLD, DLG1, DLGAP2, DMAC2L, DNAJA4, DNAJB1, DNAJC10, DNAJC11, DNM1, DNM3, DOC2A, DPCD, DPP10, DPP6, DPP7, DPYSL4, DPYSL5, DTYMK, DUS2, DUSP19, DUSP23, DUSP3, EARS2, ECH1, ECHDC1, ECHS1, ECI1, ECI2, ECM1, EDC4, EEF1AKMT1, EEFSEC, EFEMP1, EFHD2, EFNA3, EFR3A, EGFR, EHD4, EIF2AK4, EIF2B3, EIF2B5, EIF4E3, ELAPOR1, ELFN1, ELP1, ELP2, EMB, EMC1, EML1, EML2, EML4, EML6, ENDOG, ENO1, ENO3, ENPP4, EOGT, EPB41L2, EPDR1, EPHB2, EPHX1, EPHX2, EPM2A, EPS8L2, ERAP1, ERICH5, ERLIN1, ERO1A, ESD, ESYT2, ETFA, ETFB, ETFDH, ETFRF1, ETHE1, ETNPPL, EVI5L, EXOC6, EXOC6B, EXOG, FAAH, FABP1, FABP3, FAH, FAHD2B, FAIM2, FAM114A2, FAM120B, FAM131B, FAM162B, FAM171A1, FAM177A1, FAM185A, FAM221A, FARP1, FARP2, FARS2, FARSB, FAS, FASTKD4, FASTKD5, FBLN7, FBP1, FCGBP, FDPS, FDX2, FDXR, FECH, FGGY, FHIP2B, FKBP15, FKBP1A, FKBP2, FLAD1, FLNC, FLOT2, FN3K, FN3KRP, FNBP1, FOLH1, FOXRED1, FPGT, FSCN1, FSD1, FSD1L, FUCA1, FUCA2, FUT8, FXN, GAA, GABRB2, GAK, GALC, GALM, GALT, GAMT, GAN, GANAB, GART, GATD1, GATD3, GBA2, GC, GCA, GCAT, GCDH, GCLM, GCSH, GDE1, GDI2, GDPD1, GDPGP1, GFER, GFM1, GFM2, GFRA1, GFUS, GGA3, GGCT, GGH, GGPS1, GIMAP4, GIMAP8, GIPC1, GLB1, GLO1, GLRX, GLRX3, GLRX5, GMFB, GMPPB, GMPR, GMPS, GNA12, GNA13, GNAQ, GNB1L, GNG8, GNPDA1, GNPTG, GOLGA3, GOPC, GOSR2, GOT2, GPC5, GPD1L, GPNMB, GPR180, GPR37L1, GPRIN3, GPSM1, GPT, GPX1, GPX4, GRHPR, GRID1, GRK5, GRWD1, GSDME, GSKIP, GSS, GSTM1, GSTM2, GSTM3, GSTM4, GSTM5, GSTO1, GSTP1, GSTT1, GSTT2, GSTT2B, GSTZ1, GTF3C3, GTPBP10, GUCY1A1, GUF1, GUK1, GYPC, H1-0, H6PD, HAAO, HACL1, HADH, HAGH, HARS2, HBG2, HBS1L, HDDC2, HDGF, HDHD2, HDHD3, HDHD5, HEBP1, HEMK2, HEXB, HEXD, HGH1, HHATL, HIBADH, HIBCH, HINT1, HINT2, HINT3, HIP1R, HLCS, HMBS, HMGCL, HMGCLL1, HNMT, HSD17B11, HSD17B12, HSD17B4, HSDL2, HTATIP2, HTR1A, HTT, HYI, IAH1, IBA57, ICA1L, IDH1, IDH2, IDH3A, IDUA, IFI16, IFIT2, IFIT5, IFT122, IFT27, IGFBP2, IGLON5, IMMT, IMPA1, IMPACT, INPP1, INPP4A, INPP5E, IQCB1, IQGAP1, IRAG1, IRAG2, ISLR, ISLR2, ISOC1, IST1, ITGA1, ITGA6, ITGAM, ITPA, ITPR1, IVD, JAM2, JMJD7, KATNAL1, KCNJ9, KCTD10, KCTD21, KCTD5, KGD4, KHK, KIAA0930, KIAA1217, KIAA1549, KIF21B, KIFBP, KRR1, KYAT1, KYAT3, L2HGDH, L3HYPDH, LACTB, LACTB2, LANCL1, LARS1, LARS2, LCLAT1, LCMT1, LDAH, LETMD1, LGALS3, LGALS8, LHFPL2, LHPP, LIAS, LIG3, LIMK1, LIN7A, LIPT2, LLGL1, LMAN1, LMAN2, LMBRD1, LMCD1, LMO7, LMOD1, LMTK1, LNPEP, LNPK, LONP1, LPCAT2, LRP1B, LRP4, LRPAP1, LRPPRC, LRRC20, LRRC40, LRRC57, LRRC8A, LRRC8B, LRRFIP1, LRRK2, LSP1, LSS, LTA4H, LUZP1, LXN, LY6H, LYPLAL1, LYRM2, LYRM4, LYRM9, LYSMD2, LZTFL1, MACF1, MADD, MAN2B2, MAN2C1, MANF, MAP1S, MAP4K5, MAP6, MBLAC1, MBLAC2, MBOAT7, MCAT, MCCC1, MCEE, MCTP1, ME1, ME2, ME3, MEAK7, MECR, MELTF, MESD, METTL26, MFF, MGARP, MGMT, MGST1, MICAL1, MICAL3, MIF, MIMS2, MIPEP, MISO1, MIX23, MKRN1, MKRN2, MLEC, MLF1, MLYCD, MMAA, MMAB, MMS19, MMUT, MOCS2, MOCS3, MOXD1, MPI, MPZ, MRAS, MRE11, MRGPRF, MRI1, MRM3, MRPL1, MRPL10, MRPL39, MRPL45, MRPL9, MRPS27, MRS2, MTAP, MTERF4, MTHFD1, MTHFD1L, MTHFR, MTHFS, MTIF2, MTIF3, MTNAP1, MTPAP, MTRF1L, MTRR, MVD, MX1, MXRA7, MYCBP, MYH14, MYO6, MYOM2, MYORG, NAAA, NADK2, NAE1, NAGK, NANS, NAP1L4, NAPA, NAPB, NAPRT, NARS2, NASP, NAXD, NAXE, NCOA7, NDUFA6, NDUFAF1, NDUFAF2, NDUFAF5, NDUFAF8, NDUFB9, NDUFS1, NDUFS6, NECAB2, NEK1, NEK4, NENF, NFU1, NFXL1, NHERF2, NHLRC2, NID2, NIF3L1, NIPSNAP2, NIPSNAP3A, NIPSNAP3B, NIT1, NIT2, NKIRAS1, NLRX1, NME1, NME1-NME2, NME7, NMNAT2, NMNAT3, NMRAL1, NOPCHAP1, NOS1, NOSTRIN, NPLOC4, NPM2, NQO1, NQO2, NRBF2, NRIP2, NRP1, NSF, NT5C, NT5C1A, NT5C2, NT5C3A, NT5C3B, NT5DC3, NT5E, NTM, NTPCR, NUAK1, NUB1, NUBPL, NUCB2, NUDCD1, NUDCD2, NUDCD3, NUDT14, NUDT16, NUDT18, NUDT19, NUDT2, NUDT6, NUDT8, NUP210, ODR4, OLA1, OLFM2, OPALIN, ORAI2, ORC4, OSBP2, OSBPL11, OSBPL8, OSCP1, OSTM1, OXLD1, OXNAD1, OXSR1, P2RX7, PAAF1, PACS1, PACSIN2, PACSIN3, PAFAH1B2, PAG1, PAK4, PALD1, PALM2AKAP2, PANK2, PANK4, PANX1, PARL, PARS2, PAWR, PBLD, PCDH9, PCK2, PCMT1, PCP4L1, PCYOX1, PCYOX1L, PCYT1A, PDE1A, PDE1B, PDE2A, PDE4C, PDF, PDIA3, PDIA4, PDK1, PDK2, PDLIM2, PDLIM4, PDLIM5, PDPR, PDXDC1, PDZD2, PENK, PEPD, PEX6, PEX7, PFAS, PFKFB3, PFKL, PFKM, PGAM2, PGAM5, PGD, PGM1, PGM2, PGM3, PGP, PGS1, PHGDH, PHYHD1, PI16, PICK1, PIK3CD, PIK3R4, PIP4K2A, PIP5KL1, PISD, PITPNC1, PITRM1, PLA2G4C, PLCB3, PLCD1, PLCD3, PLCG1, PLCL1, PLD1, PLD2, PLEKHA1, PLEKHA2, PLEKHA6, PLEKHO2, PLGRKT, PLIN3, PLIN4, PLSCR1, PLSCR4, PLXNA2, PLXND1, PML, PMM2, PMPCB, PNKD, PNMA8B, PNP, PNPLA7, PNPO, POGLUT1, POLDIP2, POMGNT2, PON1, PON2, PON3, POR, PPA1, PPA2, PPAT, PPCDC, PPID, PPIH, PPIL1, PPIL3, PPM1F, PPOX, PPP1R14C, PPP2R5B, PPP2R5C, PPP3CC, PPP5C, PPTC7, PRDX1, PREP, PREX1, PRICKLE1, PRKCA, PRKCB, PRKCD, PRKG1, PRKN, PRODH, PRPF38B, PRR7, PRTFDC1, PSAT1, PSEN1, PSMA8, PSMB3, PSMB4, PSMD5, PSMD9, PSMF1, PTER, PTGFRN, PTGR1, PTGR2, PTGR3, PTPA, PTPMT1, PTPN11, PTPN18, PVR, PYCR3, PYGB, PYGM, QNG1, QPCT, QPRT, QRSL1, QTMAN, QTRT2, RAB23, RAB24, RAB27B, RAB29, RAB37, RAB3B, RAB3C, RAB3D, RAB5C, RABEP1, RABEPK, RAD23B, RALGPS1, RANBP6, RAPGEF3, RASA1, RASA2, RASA4B, RASAL1, RASGRF1, RASGRP1, RBBP9, RBP1, RCHY1, RCN1, RCSD1, RDH11, RDH13, RECQL, REEP6, RELCH, REPS1, RETREG2, RETSAT, REXO2, RFK, RFT1, RGS6, RHOT2, RHPN2, RIC8A, RIDA, RIGI, RIMOC1, RIMS3, RINT1, RIOX2, RIPK2, RLBP1, RMDN1, RMDN3, RMND1, RNF141, RNH1, RNPEP, RPA1, RPA2, RPAP1, RPE, RPL13, RRM1, RRM2B, RSU1, RTF2, RUFY1, RUVBL1, RWDD1, S100A1, S100A13, S100B, SAMD4A, SAMHD1, SAMM50, SARDH, SARM1, SAT2, SCCPDH, SCFD1, SCO2, SCRG1, SCRN1, SCRN2, SCRN3, SDF4, SDHA, SDHAF4, SDR39U1, SDSL, SEC14L2, SEC23A, SEC23B, SEC23IP, SEC24C, SELENBP1, SEMA4D, SENP8, SERAC1, SERGEF, SERPINB1, SERPINB9, SERPINF1, SESTD1, SFXN3, SFXN4, SFXN5, SGTB, SH3BGRL3, SH3GL1, SH3GL2, SH3PXD2B, SHC4, SHD, SHMT1, SHPK, SIDT1, SIRAL1, SIRPA, SIRT3, SIRT5, SLC10A4, SLC14A1, SLC15A2, SLC16A1, SLC16A7, SLC17A6, SLC1A4, SLC20A2, SLC22A23, SLC24A4, SLC25A11, SLC25A12, SLC25A13, SLC25A15, SLC25A19, SLC25A22, SLC25A24, SLC25A29, SLC25A32, SLC2A11, SLC2A5, SLC2A8, SLC30A9, SLC33A1, SLC39A12, SLC39A14, SLC41A3, SLC44A2, SLC5A6, SLC6A17, SLC6A7, SLC7A6OS, SLC7A8, SLK, SMIM12, SNAP47, SNCG, SND1, SNPH, SNUPN, SNX1, SNX16, SNX19, SNX32, SNX5, SOD2, SOD3, SORBS3, SORD, SPAG7, SPATA20, SPR, SPRED1, SPRYD4, SQOR, SRPRA, SRR, SRSF2, SRSF9, SRXN1, SSBP1, SSTR2, STAC2, STAM2, STARD5, STAT6, STAU1, STEAP2, STK39, STMN4, STOM, STON2, STRN, STX17, STX1A, STX4, STX6, STXBP5L, STXBP6, SUCLG1, SUCLG2, SUGP1, SULT1A1, SULT1A2, SUMF2, SURF1, SUSD2, SUSD5, SV2C, SVIP, SWAP70, SYN3, SYNE1, SYNJ2, SYNM, SYTL2, TAGLN3, TAMM41, TANGO2, TAOK3, TAPT1, TARS3, TATDN1, TATDN3, TBC1D1, TBC1D13, TBC1D17, TBC1D4, TBC1D9B, TBCA, TBCB, TBCC, TBCD, TBCE, TDRD7, TDRKH, TECPR1, TECPR2, TESC, TEX264, TFAM, TFB1M, TFG, TGFBRAP1, TGOLN2, THBS4, THEM4, THEMIS, THG1L, THNSL2, THOP1, THRAP3, THSD7A, THTPA, THUMPD1, THUMPD3, TIGAR, TIMCC, TIMM21, TIMM44, TIMM9, TIMMDC1, TIPRL, TJAP1, TK2, TKT, TM7SF2, TMA16, TMCC2, TMED5, TMED8, TMEM106B, TMEM119, TMEM120A, TMEM143, TMEM160, TMEM163, TMEM175, TMEM177, TMEM223, TMEM231, TMEM245, TMEM25, TMEM33, TMEM43, TMEM51, TMEM70, TMTC4, TNFAIP2, TOM1L2, TOP3B, TP53I3, TPBG, TPD52, TPD52L1, TPMT, TPP1, TPP2, TPPP3, TPRG1L, TRAF3, TRAP1, TRAPPC5, TREX1, TRIM25, TRIM4, TRIM47, TRIM65, TRMT11, TRMT61B, TRNT1, TRPM2, TRPT1, TRPV2, TSFM, TSLIG3C, TSPAN15, TSPAN2, TST, TSTD1, TTC19, TTC38, TTC5, TTLL12, TTYH3, TUBA4A, TUBA8, TXN, TXNDC17, TXNDC5, TXNL4A, TXNRD1, TXNRD2, TYK2, TYW5, UAP1L1, UBA2, UBE3B, UBQLN4, UCHL3, UFL1, ULK3, UMPS, UNC13C, UNC45A, UPF3A, UQCC6, UQCR10, UROS, USP47, USP8, UTP14C, VAPB, VASN, VAT1L, VAV3, VIPAS39, VPS13A, VPS13C, VPS35L, VPS36, VPS4A, VSTM2A, VSTM2B, VWA5A, VWA8, WARS1, WARS2, WASHC2C, WBP2, WDFY1, WDR41, WDSUB1, WIPF1, WIPF3, WIPI1, WIPI2, WWOX, XRCC1, YARS2, YEATS4, YES1, YOD1, ZC2HC1A, ZC3HAV1, ZDHHC20, ZMPSTE24
